Paper: PMC7457130
Gene lists read by software from the paper's tables and supplementary files (Rummagene). Names were converted to human gene symbols, whatever the organism studied; row order is not kept.

Column: Data_Sheet_2.XLSX-Sheet2-Unnamed_1
Caption: CNVs on average, including 6,416 gains and 3,405 losses (detailed information for each CNV, **Table S1**)  Click here for additional data file
Genes (20): ZNF697 RUMY2 HAO2 ADAM30 PHGDH GDAP2 MAN1A2 WARS2 TBX15 SPAG17 NOTCH2 TRIM45 REG4 WDR3 HSD3B2 HSD3B1 TTF2 TENT5C HMGCS2 VTCN1

Column: Data_Sheet_2.XLSX-Sheet2-Unnamed_4
Caption: CNVs on average, including 6,416 gains and 3,405 losses (detailed information for each CNV, **Table S1**)  Click here for additional data file
Genes (17): CFHR4 CRB1 CFHR5 C1orf53 CFHR3 LHX9 F13B CFH NEK7 CFHR1 ASPM DENND1B KCNT2 ATP6V1G3 PTPRC CFHR2 ZBTB41

Column: Data_Sheet_2.XLSX-Sheet3-Unnamed_3
Caption: CNVs on average, including 6,416 gains and 3,405 losses (detailed information for each CNV, **Table S1**)  Click here for additional data file
Genes (5): ZMYM4 ZMYM6 TMEM35B SFPQ ZMYM1

Column: Data_Sheet_2.XLSX-Sheet3-Unnamed_5
Caption: CNVs on average, including 6,416 gains and 3,405 losses (detailed information for each CNV, **Table S1**)  Click here for additional data file
Genes (5): ICA1L CYP20A1 NBEAL1 WDR12 CARF

Column: Data_Sheet_2.XLSX-Sheet3-Unnamed_7
Caption: CNVs on average, including 6,416 gains and 3,405 losses (detailed information for each CNV, **Table S1**)  Click here for additional data file
Genes (8): PDE12 APPL1 HESX1 DENND6A DNAH12 SLMAP ARF4 ASB14

Column: Data_Sheet_2.XLSX-Sheet3-Unnamed_9
Caption: CNVs on average, including 6,416 gains and 3,405 losses (detailed information for each CNV, **Table S1**)  Click here for additional data file
Genes (89): ADGRL3 UGT2B4 CXCL3 CXCL6 ADAMTS3 MTHFD2L SMR3B AMTN UGT2A1 UTP3 TMPRSS11A MOB1B COX18 CXCL9 AFP NUP54 TMPRSS11B THAP6 EREG PPEF2 TMPRSS11E CXCL11 ART3 STAP1 RASSF6 MUC7 SYT16 NAAA SDAD1 PF4 UBA6 CXCL2 GNRHR CDKL2 EPHA5 HTN1 G3BP2 OPRPN ANKRD17 DCK UGT2A2 ENAM STATH UGT2B10 CXCL8 CXCL10 TMPRSS11D PRR27 RUFY3 CABS1 TMPRSS11F UGT2B7 CXCL1 UGT2B15 FDCSP NPFFR2 SULT1B1 GC RCHY1 SLC4A4 PF4V1 UGT2B17 CSN2 CSN3 AMBN JCHAIN PARM1 ODAPH ODAM TECRL SMR3A SCARB2 YTHDC1 EPGN GRSF1 HTN3 CXCL5 UGT2A3 USO1 AFM UGT2B11 UGT2B28 ALB SULT1E1 AREG CENPC BTC CSN1S1 PPBP

Column: Data_Sheet_2.XLSX-Sheet3-Unnamed_13
Caption: CNVs on average, including 6,416 gains and 3,405 losses (detailed information for each CNV, **Table S1**)  Click here for additional data file
Genes (186): HMGN3 HIVEP2 STX11 SNAP91 RNGTT TBX18 ZBTB24 MYO6 PDE7B FUT9 NT5E TSPYL1 COQ3 ECHDC1 ME1 ESR1 UFL1 SENP6 ZNF292 ENPP3 WASF1 GABRR1 IFNGR1 TUBE1 KATNA1 HEBP2 PLEKHG1 SLC17A5 PDSS2 FRK CNR1 FUCA2 REV3L PTPRK PLN MAP7 PRDM13 CCN6 HECA OSTM1 ANKRD6 GPR6 PNISR COL10A1 CCNC TSPYL4 PHIP IL20RA AIG1 RAB32 PLAGL1 PEX3 DOP1A AKAP7 SIM1 SNX3 EPM2A RARS2 CDK19 MARCKS HTR1B HEY2 ARG1 LATS1 VNN1 PGM3 MTHFD1L PCMT1 NR2E1 ABRACL CCDC28A SEC63 SNX14 ORC3 ZBTB2 TRDN NDUFAF4 SASH1 DDO SOBP ASCC3 PNRC1 PREP TENT5A MOXD1 ATG5 SERINC1 AKIRIN2 ADGRG6 CITED2 FABP7 HSF2 SLC35A1 QRSL1 RPS12 MDN1 RMND1 CASP8AP2 IBTK FBXL4 SYNCRIP GRM1 CCN2 KPNA5 UTRN HBS1L TRAF3IP2 STX7 SGK1 EPHA7 GRIK2 PHACTR2 IMPG1 NMBR MAP3K7 TAB2 PKIB AMD1 MTO1 EYA4 ASF1A FOXO3 UST DDX43 ENPP1 TCF21 MYB FHL5 VTA1 MED23 UBE2J1 RRAGD AKAP12 TPD52L1 GABRR2 KIAA0408 LYRM2 PRDM1 BEND3 CDC40 SESN1 DSE FILIP1 TAAR5 CD164 BCLAF1 SMPDL3A ARFGEF3 GOPC COL12A1 TTK EEF1A1 BCKDHB VNN2 LAMA2 HDDC2 HTR1E POU3F2 CEP162 CDC50A COX7A2 TNFAIP3 CGA FYN POPDC1 MAN1A1 TPBG SMIM8 CYB5R4 NHSL1 ROS1 HDAC2 FIG4 LAMA4 MTRES1 SMPD2 PEX7 RWDD1 HACE1 ELOVL4 EPB41L2 TAAR2 TBPL1 MAP3K5 AHI1 GJA1

Column: Data_Sheet_2.XLSX-Sheet3-Unnamed_14
Caption: CNVs on average, including 6,416 gains and 3,405 losses (detailed information for each CNV, **Table S1**)  Click here for additional data file
Genes (129): FAM162B SLC35D3 KHDC3L RAET1L SAMD5 SF3B5 IRAK1BP1 PPIL4 DCBLD1 SLC60A2 MTFR2 HS3ST5 TBC1D32 POPDC3 RSPH4A RIPPLY2 AFG1L NUS1 NKAIN2 METTL24 ZC2HC1B TRAPPC3L LIN28B RAET1G DCPH1 CALHM5 CALHM6 PM20D2 TAAR8 SPACA1 LCA5 RFPL4B L3MBTL3 UBE3D SUMO4 RTN4IP1 OOEP TXLNB SLC2A12 ARHGAP18 TMEM200A OR2A4 MICAL1 GPRC6A MANEA BACH2 CFAP206 ADAT2 SLC16A10 CEP85L ADGB ULBP2 CLVS2 TAAR9 ZUP1 PERP LRP11 FAM184A SLC22A16 RPF2 RSPO3 SLC18B1 STXBP5 NUP43 DPPA5 TAAR1 SAMD3 MTCL3 PBOV1 RWDD2A ALDH8A1 KLHL32 C6orf163 CGAS HINT3 TRMT11 SCML4 RAET1E CCDC170 FAXC TMEM244 MCHR2 IYD KHDC1 NT5DC1 GJB7 SMLR1 ARMC2 GTF3C6 CD109 RNF217 SRSF12 GINM1 ECT2L SH3BGRL2 TAAR6 CALHM4 RNF146 ULBP1 CTAGE9 CENPW IL22RA2 OLIG3 RFX6 C6orf58 PPP1R14C NCOA7 CEP57L1 ZC3H12D FAM229B FBXO30 USP45 PRSS35 VGLL2 MMS22L THEMIS MRAP2 PPIL6 MCM9 LTV1 SLC35F1 MEI4 ULBP3 REPS1 GJA10 AK9 GPR63 SHPRH TSTD3P

Column: Data_Sheet_2.XLSX-Sheet3-Unnamed_34
Caption: CNVs on average, including 6,416 gains and 3,405 losses (detailed information for each CNV, **Table S1**)  Click here for additional data file
Genes (30): ZNF675 ZNF99 ZNF493 ZNF429 ZNF676 ZNF430 ZNF257 ZNF431 ZNF682 ZNF728 ZNF91 ZNF626 ZNF729 ZNF93 ZNF43 ZNF724 ZNF90 ZNF714 ZNF486 ZNF738 ZNF730 ZNF737 ZNF492 ZNF681 ZNF253 ZNF85 ZNF100 ZNF98 ZNF208 ZNF708

Column: Data_Sheet_2.XLSX-Sheet3-Unnamed_35
Caption: CNVs on average, including 6,416 gains and 3,405 losses (detailed information for each CNV, **Table S1**)  Click here for additional data file
Genes (22): ZNF799 ZNF440 ZNF844 ZNF20 ZNF763 ZNF491 ZNF791 ZNF490 ZNF439 ZNF700 ZNF44 ZNF878 ZNF69 ZNF442 ZNF443 ZNF625 ZNF564 ZNF709 ZNF563 ZNF441 ZNF433 ZNF136

Column: Data_Sheet_2.XLSX-Sheet3-Unnamed_36
Caption: CNVs on average, including 6,416 gains and 3,405 losses (detailed information for each CNV, **Table S1**)  Click here for additional data file
Genes (24): ZFP30 ZNF793 ZNF529 ZNF420 ZNF829 ZNF569 ZNF567 ZNF527 ZNF570 ZNF850 ZNF790 ZNF607 ZNF585A ZNF585B ZNF345 ZNF571 ZNF568 ZNF573 ZNF260 ZNF383 ZNF461 ZNF382 ZNF875 ZNF540

Column: Data_Sheet_2.XLSX-Sheet5-Unnamed_6
Caption: CNVs on average, including 6,416 gains and 3,405 losses (detailed information for each CNV, **Table S1**)  Click here for additional data file
Genes (5): ZNF721 ZNF718 CCDC7 ZNF141 ZNF595
